Source: Rummagene, which extracts columns of genes from supplementary tables. Genes are given as human symbols even where the study used another organism, and not in the table's order.

Genes (37): AAR2, ACTR3C, AKAP6, BAG1, CCDC124, CLK3, CSTPP1, CTNNBL1, ELP5, FST, FTH1, GAPDH, GJC1, GTF3A, INPPL1, KIF20A, LYSMD1, MAN1A2, MMADHC, MYL6B, NRDC, NTRK2, PCBP2, PLTP, POGK, RNF13, RPL12, RPL26, RPL31, RPS18, SREBF1, TNFAIP1, TPT1, TXNDC12, UNC13C, VTI1B, YBX1
Column: 41593_2024_1619_MOESM4_ESM.xlsm-Selected_wt_axons_vs_wt_neuron-Selected_wt_axons_vs_wt_neuron

Genes (40): AAR2, ACTR3C, AKAP6, BAG1, CCDC124, CLK3, CSTPP1, CTNNBL1, ELP5, FST, FTH1, GAPDH, GJC1, GTF3A, INPPL1, KIF20A, LYSMD1, MAN1A2, MMADHC, MT-CO1, MT-ND1, MT-ND4, MYL6B, NRDC, NTRK2, PCBP2, PLTP, POGK, RNF13, RPL12, RPL26, RPL31, RPS18, SREBF1, TNFAIP1, TPT1, TXNDC12, UNC13C, VTI1B, YBX1
Column: 41593_2024_1619_MOESM4_ESM.xlsm-Selected_wt_axons_vs_wt_neuron-Unnamed_5

Genes (33): AAR2, AKAP6, BAG1, CCDC124, CLK3, CSTPP1, CTNNBL1, ELP5, GAPDH, GJC1, GTF3A, INPPL1, KIF20A, LYSMD1, MAN1A2, MMADHC, MT-CO1, MT-ND1, MT-ND4, MYL6B, NRDC, NTRK2, PCBP2, PLTP, POGK, RNF13, RPL26, RPS18, SREBF1, TPT1, UNC13C, VTI1B, YBX1
Column: 41593_2024_1619_MOESM4_ESM.xlsm-Selected_wt_axons_vs_wt_neuron-Unnamed_7

Genes (217): AAR2, ACTR3, AP2B1, AP2M1, AP2S1, ATP4A, ATP5F1E, ATP5MC2, ATP5PB, ATP5PD, ATP5PO, BAG1, C10orf53, C9orf43, CALM3, CFAP68, CLK3, COL5A1, COX4I1, COX5A, COX5B, COX6A1, COX6B1, COX6C, COX7A2, COX7B, COX7C, COX8A, COXFA4, CTNNBL1, CYCS, DGCR6L, DNALI1, DPM2, DRD2, EIF3H, ELMO2, ELP5, EMC4, FAU, FST, FTH1, GAPDH, GNAS, GPX1, GRN, HNRNPA1, IMMT, IP6K2, KIF20A, KIF5A, KIF5B, KIF5C, KIFAP3, KLF6, LGMN, LRRC61, MAN1A2, MAN1B1, MAPK3, MC4R, MCF2L2, MICOS10, MRPL1, MRPL20, MRPL21, MRPL27, MRPL33, MRPL36, MRPS15, MRPS18C, NDUFA1, NDUFA11, NDUFA12, NDUFA13, NDUFA2, NDUFA3, NDUFA5, NDUFA6, NDUFAB1, NDUFB1, NDUFB10, NDUFB11, NDUFB2, NDUFB3, NDUFB4, NDUFB5, NDUFB7, NDUFB8, NDUFB9, NDUFC1, NDUFC2, NDUFS1, NDUFS4, NDUFS5, NDUFS6, NDUFS7, NDUFS8, NDUFV3, NEFL, NEFM, NRDC, NRG1, NT5C3B, OPTN, PARK7, PFN2, PIK3C3, PIK3CB, POGK, POLR2G, POLR2I, POLR2J, POLR2K, POLRMT, PSMA6, PSMA7, PSMB3, PSMB7, PSMC3, PSMD8, RPL10A, RPL11, RPL12, RPL13, RPL13A, RPL14, RPL15, RPL18, RPL18A, RPL19, RPL21, RPL22, RPL23, RPL23A, RPL24, RPL26, RPL27, RPL27A, RPL28, RPL29, RPL3, RPL30, RPL31, RPL32, RPL34, RPL35, RPL35A, RPL36, RPL37, RPL37A, RPL38, RPL39, RPL4, RPL41, RPL5, RPL6, RPL7, RPL7A, RPL8, RPL9, RPLP1, RPLP2, RPS11, RPS12, RPS13, RPS14, RPS15, RPS15A, RPS16, RPS18, RPS19, RPS2, RPS20, RPS21, RPS23, RPS24, RPS25, RPS27, RPS27A, RPS28, RPS29, RPS3A, RPS4X, RPS4Y1, RPS5, RPS6, RPS7, RPS8, RPS9, SDHA, SLC25A5, SOD1, SPG11, SYNPO2L, TFAM, TMEFF2, TOMM20, TXN, TXNDC12, UBA52, UBB, UBC, UBE2L3, ULK2, UNC13C, UQCR10, UQCR11, UQCRB, UQCRH, UQCRHL, UQCRQ, VARS1, VDAC1, VTI1B, YBX1, ZNF221
Column: 41593_2024_1619_MOESM4_ESM.xlsm-Selected_borcs5_axon_vs_wt_axon-Selected_borcs5_axon_vs_wt_axon

Genes (230): AAR2, ACTR3, AP2B1, AP2M1, AP2S1, ATP4A, ATP5F1E, ATP5MC2, ATP5PB, ATP5PD, ATP5PO, BAG1, C10orf53, C9orf43, CALM3, CFAP68, CLK3, COL5A1, COX4I1, COX5A, COX5B, COX6A1, COX6B1, COX6C, COX7A2, COX7B, COX7C, COX8A, COXFA4, CTNNBL1, CYCS, DGCR6L, DNALI1, DPM2, DRD2, EIF3H, ELMO2, ELP5, EMC4, FAU, FST, FTH1, GAPDH, GNAS, GPX1, GRN, HNRNPA1, IMMT, IP6K2, KIF20A, KIF5A, KIF5B, KIF5C, KIFAP3, KLF6, LGMN, LRRC61, MAN1A2, MAN1B1, MAPK3, MATR3, MC4R, MCF2L2, MICOS10, MRPL1, MRPL20, MRPL21, MRPL27, MRPL33, MRPL36, MRPS15, MRPS18C, MT-ATP6, MT-ATP8, MT-CO1, MT-CO2, MT-CO3, MT-CYB, MT-ND1, MT-ND2, MT-ND3, MT-ND4L, MT-ND5, MT-ND6, NDUFA1, NDUFA11, NDUFA12, NDUFA13, NDUFA2, NDUFA3, NDUFA5, NDUFA6, NDUFAB1, NDUFB1, NDUFB10, NDUFB11, NDUFB2, NDUFB3, NDUFB4, NDUFB5, NDUFB7, NDUFB8, NDUFB9, NDUFC1, NDUFC2, NDUFS1, NDUFS4, NDUFS5, NDUFS6, NDUFS7, NDUFS8, NDUFV3, NEFL, NEFM, NRDC, NRG1, NT5C3B, OPTN, PARK7, PFN2, PIK3C3, PIK3CB, POGK, POLR2G, POLR2I, POLR2J, POLR2K, POLRMT, PSMA6, PSMA7, PSMB3, PSMB7, PSMC3, PSMD8, RPL10A, RPL11, RPL12, RPL13, RPL13A, RPL14, RPL15, RPL18, RPL18A, RPL19, RPL21, RPL22, RPL23, RPL23A, RPL24, RPL26, RPL27, RPL27A, RPL28, RPL29, RPL3, RPL30, RPL31, RPL32, RPL34, RPL35, RPL35A, RPL36, RPL37, RPL37A, RPL38, RPL39, RPL4, RPL41, RPL5, RPL6, RPL7, RPL7A, RPL8, RPL9, RPLP1, RPLP2, RPS11, RPS12, RPS13, RPS14, RPS15, RPS15A, RPS16, RPS18, RPS19, RPS2, RPS20, RPS21, RPS23, RPS24, RPS25, RPS27, RPS27A, RPS28, RPS29, RPS3A, RPS4X, RPS4Y1, RPS5, RPS6, RPS7, RPS8, RPS9, SDHA, SLC25A5, SOD1, SPG11, SYNPO2L, TFAM, TMEFF2, TOMM20, TXN, TXNDC12, UBA52, UBB, UBC, UBE2L3, ULK2, UNC13C, UQCR10, UQCR11, UQCRB, UQCRH, UQCRHL, UQCRQ, VARS1, VDAC1, VTI1B, YBX1, ZNF221
Column: 41593_2024_1619_MOESM4_ESM.xlsm-Selected_borcs5_axon_vs_wt_axon-Unnamed_5

Genes (187): AAR2, AP2B1, AP2M1, AP2S1, ATP4A, ATP5F1E, ATP5PB, ATP5PD, ATP5PO, BAG1, BRIP1, C10orf53, C6, C9orf43, CFAP68, CLK3, COX5B, COX6A1, COX6B1, COX6C, COX7A2, COX7B, COX7C, COXFA4, CTNNBL1, CYCS, DGCR6, DPM2, DRD2, EIF3H, ELP5, EMC4, FAU, GAPDH, GNAS, GPX1, GRN, IMMT, IP6K2, KIF20A, KIF5A, KIF5B, KIF5C, KIFAP3, LGMN, LRRC61, MAN1A2, MAN1B1, MAPK3, MATR3, MC4R, MCF2L2, MICOS10, MRPL1, MRPL20, MRPL21, MRPL27, MRPL33, MRPS15, MRPS18C, MT-ATP6, MT-ATP8, MT-CO1, MT-CO2, MT-CO3, MT-CYB, MT-ND1, MT-ND2, MT-ND3, MT-ND4L, MT-ND5, MT-ND6, NDUFA1, NDUFA11, NDUFA12, NDUFA13, NDUFA2, NDUFA5, NDUFA6, NDUFAB1, NDUFB1, NDUFB10, NDUFB11, NDUFB2, NDUFB4, NDUFB5, NDUFB8, NDUFB9, NDUFC1, NDUFC2, NDUFS1, NDUFS4, NDUFS5, NDUFS6, NDUFS7, NDUFS8, NDUFV3, NEFL, NEFM, NRDC, NT5C3B, OPTN, PARK7, PFN2, PIK3C3, PIK3CB, POGK, POLR2G, POLR2I, POLR2J, POLR2K, POLRMT, PSMA6, PSMB3, PSMD8, RPL10A, RPL11, RPL13, RPL14, RPL15, RPL18, RPL18A, RPL21, RPL23, RPL23A, RPL24, RPL26, RPL27, RPL27A, RPL28, RPL32, RPL34, RPL35, RPL35A, RPL36, RPL37, RPL37A, RPL38, RPL39, RPL41, RPL7A, RPLP1, RPLP2, RPS13, RPS14, RPS15A, RPS16, RPS18, RPS19, RPS2, RPS20, RPS21, RPS23, RPS24, RPS25, RPS27, RPS27A, RPS28, RPS29, RPS3A, RPS4X, RPS4Y1, RPS5, RPS7, SDHA, SPG11, SYNPO2L, TFAM, TMEFF2, TOMM20, TXN, UBA52, UBB, UBC, UBE2L3, ULK2, UNC13C, UQCR10, UQCRB, UQCRH, UQCRHL, UQCRQ, VARS1, VDAC1, VTI1B, YBX1, ZNF221
Column: 41593_2024_1619_MOESM4_ESM.xlsm-Selected_borcs5_axon_vs_wt_axon-Unnamed_7

Paper: PMC11156585
